Source: Rummagene, which extracts columns of genes from supplementary tables. Genes are given as human symbols even where the study used another organism, and not in the table's order.

Genes (53): AFDN, HCLS1, CRIM1, ITGA9, PLOD2, PLXND1, CDYL, HSPG2, DOCK9, FAM171A1, CTTN, ARHGEF7, AKAP13, RPS6KA2, RRBP1, NMT2, CTNNA1, ARAP3, SHANK3, SLC22A3, HECW2, PDPR, AFF2, FNBP1, VIM, MGST2, FLNB, IL6ST, UTRN, PHKB, ADD3, DACH1, COL4A1, YPEL2, LAMB2, MYH9, PLEKHG1, PARVA, VEGFC, CLIP2, AHNAK, RHOBTB3, RALBP1, ADAM9, CDH5, RICTOR, COL1A1, DYSF, TANC1, GOLGA3, CFLAR, LAMC1, COL5A2
Column: cvaf013.nxml-Table_1-Annotated_circRNA

Paper: PMC12038242
